Paper: PMC5505636
Gene lists read by software from the paper's tables and supplementary files (Rummagene). Names were converted to human gene symbols, whatever the organism studied; row order is not kept.

Column: v1.xml-Table_1-Gene_symbol; v1.xml-Table_3-Gene; v1.xml-Table_4-Gene
Genes (8): AMELX AQP1 TFIP11 ENAM AQP8 ESRRB TUFT1 AMBN
